Paper: PMC4145822
Source: Rummagene, which extracts columns of genes from supplementary tables. Genes are given as human symbols even where the study used another organism, and not in the table's order.

Column: jbm-5-157.nxml--Gene
Caption: TCAB1, C16orf57, RTEL1 have been identified; nine of these are important in telomere maintenance (**Table 2**)  Genetic abnormalities associated with dyskeratosis congenita (DC)DyskerinTERTTERCTIN2NOP10NHP2TCAB1C16orf57
Genes (7): DKC1, NHP2, NOP10, TERT, TINF2, USB1, WRAP53

Column: jbm-5-157.nxml--Product
Genes (6): NHP2, NOP10, TERT, TINF2, USB1, WRAP53
